Paper: PMC6289045
Source: Rummagene, which extracts columns of genes from supplementary tables. Genes are given as human symbols even where the study used another organism, and not in the table's order.

Column: mmc2.xlsx-APC7-Unnamed_2
Caption: affinity purification. In wild-type cells, all detected APC/C subunits were enriched (>2-fold) (Figure 1B; **Table S1**)  Table S1. SILAC-Based Quantification of APC8-mCherry Pull-Downs from ΔAPC7 and ΔAPC16 Cells, Related to Figure 1The spreadsheets list the relative enrichments of proteins obtained after RFP-Trap pull-down from the indicated cell lines and SILAC condition
Genes (354): PNN CDC20 FASN CCT8 SF3A3 SNU13 RPL15 TUBB TOP2A BOP1 DNAJA2 RPL31 FAU NUCLEOLIN RPL30 CAPZA2 ANAPC4 MDC1 ANAPC5 RPL19 CDC27 SLC25A1 HNRNPR RPS6 RPL7 RPL27A LIMA1 MAGEB2 NONO FAM32A PCMT1 WDR3 U2AF2 UTP6 FLNA RRP15 JUP PKM MYBBP1A ILF2 RBM39 PSIP1 HNRNPA2B1 RPS11 SYNCRIP CLTC RPL18A BRIX1 EZR RPS5 KPNB1 ANAPC16 STK39 RRS1 PUM3 URB1 CHD4 RPS18 U2AF1 C19orf53 HNRNPAB DDX54 RPL7L1 ZFR EEF1D MKI67 YWHAZ DNTTIP2 TBL3 NOL11 ALYREF TCOF1 HNRNPL ATP5F1A HDAC6 CDC16 RPL35A FRG1 SEC61A1 RPL7A NPM1 FTSJ3 GTPBP4 PRPF8 FBXO31 RBMX SMARCA5 DCAF13 SLC3A2 ILF3 WDR36 RRP9 HSPA6 ALDOA RUVBL2 SF3A1 UTP18 ADAR DNAJA1 PBRM1 YWHAE HMGN1 ELAVL1 TMPO RPL18 MATR3 KRT8 CORO1C RPS23 HNRNPH3 PES1 DHCR7 DDX17 RBM12B ANAPC15 CBX5 ARGLU1 DDX18 RPL14 PRKDC ACTN4 NGDN LMNA CSE1L UTP14A HNRNPC RPL6 EEF2 CCDC86 RPL37A WDR43 PRDX1 SLC25A5 IGF2BP2 RPL5 RPS13 PPIB TOP1 HNRNPF PHB2 ANAPC7 CDC23 ITPRID2 HSPB1 LDHA SNRPD2 ZNF326 TRA2A RPL23 DDX27 DDX21 SFPQ RPS2 TPI1 RPS14 RPL12 CAPRIN1 RCC1 ANAPC10 SRRM2 XRCC6 RBM28 RPS16 PABPC4 RUVBL1 RPL34 UHRF1 BMS1 NOP56 H1-2 RIF1 FBXO5 NSA2 PGAM5 HSP90AB1 RBM14 EMG1 RSL1D1 TUBB4B ACIN1 SAFB ZC3H14 LYAR HSP90AA1 PTBP1 RPL8 GNL3 PKP2 RPL11 BCLAF1 MACROH2A1 ANAPC13 NOP2 SLC25A3 GCN1 DDX47 DHX9 KHDRBS1 FBL PCBP1 SNRPB2 SERBP1 FAR1 KRT18 NOC4L MACROH2A2 RPL32 HSPA9 SNW1 ATRX ANAPC1 RPS8 MISP RPA1 HSPA8 DNAJA3 IK NUMA1 PARK7 CCT7 TRIP12 HEATR1 PRPF6 SF3A2 CFAP97 LMNB1 HNRNPDL RPL10 RBM17 KRT19 CCT3 NOL6 HMGA1 POLR2A HSPA1A HNRNPU NOP58 PABPC1 HSPD1 KRT2 RPS7 DDX5 RPS3A CDC5L EMD RPS3 PKP3 DSG2 POLR2E MCM7 AURKB SUN1 HNRNPA0 RPL4 CUL1 HSD17B4 RCL1 DHX30 ABCD3 EFTUD2 MPHOSPH10 PDCD11 H2BC26 BAZ1B HNRNPA3 PCNA RALY MYH9 PRPF19 CAPZB ATP5F1B RPS9 SNRPA CBX3 RAN DKC1 DDX56 SUPT16H ANAPC2 RRP12 FXR1 H1-0 GNAI1 SLTM RPS25 TRA2B SREK1IP1 EIF4A3 CEBPZ UTP3 NAT10 KPNA3 SF3B3 MFAP1 ITPR3 DDB1 RPL29 RPL22 HNRNPH1 MCM3 ZNF638 UBA52 HSPA5 UTP11 HNRNPM PTMA ENO1 EEF1G HSPH1 DSP THRAP3 EBNA1BP2 NOC3L RACGAP1 SKP1 NOLC1 NOL10 TUFM RPL24 SSRP1 FZR1 GAPDH HP1BP3 LMNB2 RPL17 CHTOP SF3B1 RPL13 RBM8A PUF60 TAF15 H4C1 SNRNP200 HNRNPD RPS15A RPL28 HNRNPK WDR46 ZCCHC17 VDAC2 DHX15 XRCC5 DNAJB6 PLEC SF3B2 NOC2L PPP1CA NEK2 KHSRP RPL3 RPL23A RPL10A KLF5 PABPN1

Column: mmc2.xlsx-APC16-Unnamed_2
Genes (520): WDR75 RPL5 DDX52 HNRNPR PABPC1 HNRNPH1 WDR36 SF3B1 CCT3 PLRG1 RBBP7 GNAI2 FUS SERBP1 RRS1 RPS25 ATP5F1B ILF3 RACGAP1 ACTN4 SNRNP70 POGZ CCT4 SART1 SNU13 MISP ITPR3 MYO6 G3BP1 KIF22 NOP14 UTP4 SRSF3 RBM28 SSRP1 LUC7L3 RPS12 CWC25 TSLIG3A G3BP2 NOP56 DDX51 CCT6A UTP11 DDX6 PCBP1 SREK1IP1 KRR1 TECR RPS8 EIF6 NOC4L UTP6 PHIP DSP MPHOSPH10 SLC25A5 PHF5A CDC27 PARP1 HSPD1 RPL18 HSP90AB1 NOL10 CDC23 RPS7 DEK RBM19 RNF40 RBM12B RPF1 SMU1 TOP2B PRKDC DHX30 ILF2 CDC16 PABPC4 DHX15 BCLAF1 IGF2BP2 SRSF10 SEC61A1 RPS15 ADAR HSP90AA1 BRD1 NOC3L SAFB MCM3 TCP1 BMS1 UTP14A INCENP FXR1 RBM39 DDX56 CPSF3 PRRC2B HSPB1 RCN2 HNRNPK FASN RPS6 CDC40 SUPT16H YBX1 PWP2 SNRNP200 NOL11 RBM14 LMNB2 ADNP ANAPC5 TUFM CENPF SNRPA FAM120A ANAPC13 RSF1 URB1 DDX41 CLTC RBM34 RPL22L1 YLPM1 RPL12 PRPF40A RPS3A GNL2 CCT2 THRAP3 PRPF4 U2AF1 CORO1C HP1BP3 MFAP1 ATRX CDC26 RPS28 GCN1 ANAPC7 RALY RPS3 AKAP8 TMEM43 RPL27A HNRNPF NUCLEOLIN BPTF SUPT5H KIF23 HEATR1 RIF1 FTSJ3 RPL7L1 FLNB SMARCA5 XRN2 LYAR CSNK1A1 KPNB1 MYO1C TBL3 ABT1 FBXO31 TRA2B CFAP97 MTREX DDX54 BRIX1 TPX2 SFPQ RAN BYSL RPS20 HNRNPA3 PCNA WDR74 CAPRIN1 CEBPZ TUBB ERH SKP1 SLC25A1 TRIM28 CCAR2 RPL38 EZR MYO1B FBXO5 RPS24 HMGA2 HDAC1 GAPDH NUMA1 CBX1 BAZ1B CDC20 MACROH2A1 RPLP2 PDCD11 RPL7 U2SURP RPL11 RPL9 TAF15 SNW1 SACK1B TEX10 SF3B3 TP53BP1 PPHLN1 PABPN1 SNRPD3 NPM1 CENPB EXOSC9 IMP4 ANAPC2 DDX21 MECP2 WDR46 TRA2A PES1 GTPBP4 ITPRID2 H1-2 AHCTF1 RPL3 DDX24 SMARCC1 EMG1 PNN EFTUD2 PGAM5 RPL30 ARL6IP4 DDX10 ANAPC10 SNRPD2 RPS2 CPSF1 PHB2 SRSF6 RSL24D1 NPM3 DNTTIP2 RPL8 TOP2A CAD SF3B2 RACK1 CAVIN1 SRSF11 VDAC2 IMP3 RPS14 CENPC CD109 PUM3 PHGDH SF3A2 NOL8 MACROH2A2 RPS23 ESF1 PPP2R1A AATF DKC1 NLE1 ZNF384 TUBB3 SRSF1 TUBB4B PSMD2 SRSF7 MYBBP1A RPS16 SLC25A3 JUP HMGN1 BOP1 PRPF6 PHB1 CCDC86 DNAJB11 RRP12 NHP2 SLTM LMNB1 RUVBL1 SPEN RPL4 MYO5A RCL1 HCFC1 SMC3 MCM7 RBM17 GPC1 SRRM2 KPNA3 NOP58 RPL10A H1-0 SCAF11 NOL7 ZNF326 CHERP RPS5 HSPA9 EIF4A3 KRT18 WDR3 ALYREF ZNF638 RPS18 ZCCHC17 HSPA1A CRNKL1 NCBP1 PRPF19 HDAC6 SSBP1 RPS13 CHD2 RPA1 PUF60 MPRIP SMC1A NOP10 RBM22 RPL15 C1orf35 PARN PBRM1 RPL18A PKP3 XRCC6 RPL23A HSPA8 EBNA1BP2 RRP9 DDX47 DBN1 HNRNPAB SUN1 KRI1 LRPPRC UTP25 RPL17 PPIB RPL22 RPL36 LIMA1 PCMT1 RTCB RSL1D1 SUPT6H RPS9 NOL6 RPL31 ZC3H14 PHF2 EEF2 ZCCHC7 HNRNPDL RPL37A DCAF13 ZNF280C EMD STK39 NEK2 FLNA CHD4 RPS19BP1 DDX46 STAU1 PPP1R9B CDC5L UTP15 MATR3 DDX17 ANAPC4 UTP3 HNRNPD RPL28 DDX39B DNAJA2 PTBP1 CCT7 U2AF2 TRIM27 ANAPC15 NIP7 SLC3A2 RNPS1 HNRNPA0 NOC2L KRT14 RPS11 RCC1 MTA1 RPF2 KDM1A RPL24 STAG2 WDR43 DNAJA3 SF3A3 CAV1 SPTLC1 NOLC1 C19orf53 RPL13 NONO ARGLU1 COIL CAPZB SMARCA4 HNRNPM NAT10 NT5E HADHA ANAPC1 FBL NGDN PSIP1 PRP4K DNAJA1 RPL21 AFG2A HNRNPH3 PRDX1 RPL14 RPL35 AQR PPP1CC NOP2 RUVBL2 POLR2B EFHD2 ELAVL1 RPL27 SF3A1 DDX27 RPS15A IK H4C1 PSMC2 RPS19 RPL19 EEF1D BAG2 RPL7A ZFR LMNA DDX18 ANAPC16 PPP1CA EEF1G PRPF8 SMCHD1 RAD21 HNRNPU SDC4 URB2 LAS1L PARP2 SNRPE CCT8 FAU UTP20 DDX23 PLEC DSG2 POLR2A YWHAZ RPL23 HSPA5 CUL1 RPL35A MYH9 RBM8A ABCD3 RPL32 DDX5 SRSF9 RPL29 PPAN TJP1 KHDRBS1 RRP15 XRCC5 EXOSC4 RPL10 RRP1 SON FBXO22 IARS1 UTP18 RPL34 LUC7L2 HNRNPL ATAD2 FZR1 MDC1 HSD17B4 RPL6 CHD1 TOP1 ATP5F1A KRT8 NSA2 GNL3 DDB1 NIFK MKI67 DHX9
